Paper: PMC8215605
Gene lists read by software from the paper's tables and supplementary files (Rummagene). Names were converted to human gene symbols, whatever the organism studied; row order is not kept.

Column: fneur-12-633637.nxml--Genes
Caption: to ACMG standards. The variants and clinical features of the patients are listed in **Table 1**  Summary of gene variants and clinical features of patientsSTXBP1CDKL5PIGNPAFAH1B1SCN1ASCN2AKCNQ2
Genes (7): SCN2A, PAFAH1B1, PIGN, CDKL5, STXBP1, SCN1A, KCNQ2
